Source: Rummagene, which extracts columns of genes from supplementary tables. Genes are given as human symbols even where the study used another organism, and not in the table's order.

Genes (5): PTEN MSH2 MLH1 PIK3CA AKT1
Column: v1.xml-Table_4-Unnamed_0

Paper: PMC3073848
